Paper: PMC9886283 (part 15 of 238)
Gene lists read by software from the paper's tables and supplementary files (Rummagene). Names were converted to human gene symbols, whatever the organism studied; row order is not kept.

Column: Table1.XLSX-target_module_up_symbol-Unnamed_182
Caption: Click here for additional data file
Genes (2465): A4GALT AAAS AAMDC AARS1 AASDHPPT ABCA1 ABCA6 ABCA7 ABCA8 ABCC5 ABCC8 ABCE1 ABCF3 ABHD2 ABHD4 ABLIM3 ABR ACAA1 ACHE ACKR1 ACKR4 ACSL1 ACSL4 ACTB ACTN1 ACTR10 ACTR1A ACTR5 ACVR2A ADAMDEC1 ADAMTSL2 ADAP2 ADAR ADARB2 ADAT1 ADCY8 ADCY9 ADD1 ADD2 ADGRA2 ADGRB2 ADGRB3 ADH1A ADIPOR1 ADO ADRB1 ADRM1 ADTRP AEBP1 AEN AFAP1 AFG3L2 AGBL2 AGFG1 AGFG2 AGK AGL AGPAT4 AGR2 AHCYL2 AHNAK AIDA AIF1 AIM2 AIMP1 AIRIM AK4 AKAP10 AKAP17A AKAP5 AKAP6 AKR1B1 AKR7A2 AKT1 ALDH18A1 ALDH3A1 ALDH3B1 ALDH9A1 ALG3 ALG8 ALPK1 ALS2CL AMD1 AMDHD2 AMOTL2 AMPD1 AMT ANAPC1 ANAPC13 ANAPC5 ANGPTL2 ANGPTL4 ANKFY1 ANKH ANKRD10 ANKRD36 ANKRD6 ANKS1A ANO3 ANP32A ANP32B ANP32E ANTKMT ANTXR1 ANXA5 AOC2 AP2S1 AP4M1 AP5S1 AP5Z1 APBA3 APBB3 APH1B APOBEC2 APOBR APOM APPBP2 AQP3 ARF1 ARFIP1 ARGLU1 ARHGAP22 ARHGAP29 ARHGAP35 ARHGDIA ARHGEF15 ARHGEF2 ARHGEF26 ARHGEF4 ARHGEF9 ARID5A ARL2 ARL3 ARL4C ARL6IP1 ARL6IP4 ARMCX1 ARMCX4 ARMH3 ARPC1B ARPC4 ARPC5 ARPC5L ARPP19 ARPP21 ARSA ARSB ART3 ARVCF ASAP1 ASAP2 ASB6 ASB8 ASCC3 ASF1B ASGR1 ASH1L ASH2L ASIC2 ASNS ASPA ASPM ASPN ATAD2 ATAD3A ATF1 ATF3 ATF6 ATF7IP ATF7IP2 ATG101 ATG13 ATG14 ATG9A ATM ATP11B ATP13A2 ATP13A3 ATP2B3 ATP5IF1 ATP5MC1 ATP5MC2 ATP5MF ATP5MJ ATP6AP1 ATP6V0B ATP6V0E1 ATP6V1C1 ATP6V1D ATP6V1E1 ATP6V1H ATP8A1 ATR ATRAID ATRNL1 ATRX ATXN1 AUP1 AVEN AVPR1A B3GALT2 B4GALT1 B4GALT2 B4GAT1 B9D1 BAK1 BANF1 BAP1 BASP1 BATF3 BAZ1A BAZ1B BBC3 BCKDHB BCL11A BCL2L13 BCL3 BCL7A BCLAF1 BET1 BEX4 BICDL1 BIN3 BIRC5 BLK BLM BLMH BLNK BLTP1 BLTP2 BLVRA BMERB1 BMP7 BNC1 BNIP3 BRAP BRD3 BRD7 BRD8 BRSK2 BST2 BTBD2 BTG3 BTRC BUB1 BYSL BZW1 C1GALT1 C1QTNF1 C1orf115 C1orf159 C1orf21 C1orf50 C2CD2 C2CD2L C2CD3 C2CD5 C2orf72 C6 C9orf78 CA11 CA5B CA6 CA8 CAB39L CACFD1 CACNA1C CACNA1H CACNA2D1 CACNG2 CACYBP CAD CADM1 CALCOCO1 CALCRL CALY CAMK1G CAMKK2 CAMKMT CAMLG CAMSAP1 CAMTA2 CAPG CAPNS1 CAPZA1 CARD10 CARD9 CARF CARMIL1 CARS1 CARS2 CASK CASP10 CASP5 CASP8 CASP9 CASS4 CAV1 CAVIN3 CBFA2T2 CBLB CBR1 CBX3 CBX6 CBX7 CCDC121 CCDC177 CCDC181 CCDC47 CCDC92 CCL13 CCL20 CCL21 CCN4 CCN5 CCNA1 CCNA2 CCNB2 CCNC CCND1 CCND3 CCNF CCNH CCNL2 CCP110 CCR4 CCRL2 CCT2 CCT4 CCT7 CD14 CD151 CD164 CD180 CD1E CD36 CD47 CD7 CD72 CD74 CD79B CD86 CDADC1 CDC123 CDC14A CDC14B CDC16 CDC37 CDC37L1 CDC42 CDC42BPA CDCA4 CDCP1 CDH2 CDH20 CDH22 CDH9 CDIP1 CDK13 CDK14 CDK17 CDK18 CDK2AP2 CDK4 CDK5 CDK6 CDK7 CDKL3 CDKN1C CDKN3 CDS1 CDT1 CEACAM6 CEBPD CEBPG CELF3 CEMIP2 CENPF CEP112 CEP162 CEP164 CEP55 CEP70 CEP76 CERK CERS4 CFAP20 CFAP44 CFAP69 CFLAR CGRRF1 CHAC1 CHD5 CHEK2 CHKB CHM CHMP1A CHMP7 CHPF CHPF2 CIB1 CIITA CILK1 CIRBP CIRSR CISD1 CKAP5 CKB CLBA1 CLCC1 CLCF1 CLCN6 CLDN7 CLDND1 CLEC10A CLEC16A CLEC7A CLIC2 CLIP4 CLK4 CLMN CLN5 CLN6 CLPB CLUH CMPK1 CMTM6 CNGA1 CNIH1 CNKSR1 CNKSR2 CNNM4 CNOT4 CNOT7 CNPY3 CNTN2 COA1 COBL COIL COL16A1 COL1A1 COL1A2 COL4A4 COL4A5 COMMD8 COMMD9 COPB1 COPE COPS2 COPS3 COQ7 CORO2A CORO2B CORT COX15 COX16 COX4I1 COXFA4 CPED1 CPLX2 CPNE1 CPSF6 CPVL CRB1 CREB3L1 CRELD2 CREM CRIP1 CRIPT CRKL CRLF3 CRMP1 CRY2 CRYZ CSDC2 CSGALNACT2 CSNK1E CSNK1G1 CSPG4 CSRNP2 CSTB CTDSP1 CTDSP2 CTH CTNNAL1 CTPS1 CTPS2 CTSD CTSH CUL2 CWC25 CXCL5 CXCR4 CXCR6 CYB561 CYB5A CYB5R1 CYBA CYBRD1 CYC1 CYP27A1 CYP2D6 CYP39A1 CYP3A5 CYP4F12 CYP51A1 CYRIA CYTH1 DAAM2 DAD1 DAG1 DAPK2 DBF4 DBR1 DCAF16 DCAF17 DCAF4 DCK DCP1A DCPS DCTN3 DCTN4 DCUN1D1 DDT DDX10 DDX18 DDX21 DDX31 DDX39A DDX60 DECR1 DEDD DEFB1 DENND1A DENND2D DENND4A DENND5A DENND6B DEPDC5 DERL2 DESI1 DET1 DFFA DGCR2 DGCR8 DGKI DGKQ DGKZ DHDDS DHX16 DIO3 DIP2A DIPK1A DKK1 DLD DLG2 DLGAP1 DLGAP4 DLGAP5 DMAC2 DMAC2L DNAI2 DNAI4 DNAJB1 DNAJB5 DNAJC1 DNAJC17 DNAJC22 DNAJC3 DNAJC9 DNASE1L3 DNM1 DNMBP DNMT1 DNMT3A DOCK10 DOCK3 DOCK5 DOK3 DOK5 DOLK DONSON DOP1B DPF1 DPH5 DPP8 DPYSL4 DRAP1 DRICH1 DSC1 DSCC1 DSE DSG2 DSTN DSTYK DTL DTNA DTWD1 DUSP3 DUSP5 DVL3 DYM DYNC1H1 DYNC1I1 DYNC2LI1 DYNLRB1 DYRK4 DZIP3 E2F1 E2F4 EBP ECHS1 ECI2 EDF1 EDN1 EDNRA EED EEF1A1 EEF1B2 EEF1D EEF1E1 EFEMP1 EFHC1 EFHD2 EFNA1 EFNA3 EFNB1 EFR3B EGF EGFL6 EGLN3 EGR3 EHBP1 EHD1 EIF2AK1 EIF2B1 EIF2S2 EIF3A EIF3G EIF3K EIF3M EIF4A1 EIF4A2 EIF4EBP1 EIF4EBP2 EIF4H EIF5B ELAPOR1 ELAVL1 ELAVL2 ELF2 ELF5 ELMO3 EMC7 EMC9 EML3 EMSY ENDOG ENO1 ENO3 ENOSF1 ENTPD3 ENTREP2 EPAS1 EPB41L1 EPB41L2 EPB41L4A EPHB1 EPHB4 EPN2 EPN3 EPS15 ERAL1 ERAP1 ERAP2 ERBB3 ERGIC3 ERLIN1 ERLIN2 ERN1 ERO1A ETFA ETS2 ETV3 ETV6 EVA1B EVI2A EVI5 EVL EXOG EXOSC7 EXOSC8 EXOSC9 EXPH5 EXT2 EXTL2 EZH2 F12 F2RL1 F8 FABP3 FADS1 FAH FAM114A1 FAM124B FAM131A FAM20B FAM216A FAM3A FAM3C FAM50A FAM8A1 FAN1 FANCC FASTKD1 FASTKD5 FBL FBN1 FBXL15 FBXL18 FBXO34 FBXO40 FBXO9 FBXW4 FCER1A FCGR2C FCRL2 FDX1 FEZF2 FFAR3 FGF12 FGF5 FGF7 FHL3 FIG4 FILIP1L FIS1 FKBP10 FKBP14 FKBP3 FKBP4 FKBPL FLT1 FMR1 FNBP1 FNDC3B FNDC4 FOLR2 FOSB FOXA2 FOXI1 FOXK2 FOXN1 FOXO3 FRK FRMD4A FRMD4B FRMPD1 FRMPD4 FTL FTSJ1 FUBP1 FUCA1 FUT1 FUT2 FUT8 FXN FXYD3 FYN FZD6 FZD7 G3BP1 G3BP2 GAA GABARAPL1 GABPB1 GABRA1 GABRA5 GABRD GABRG3 GADD45A GADD45G GADD45GIP1 GAL3ST4 GALNS GALNT11 GALNT7 GALT GAMT GAN GAR1 GARRE1 GAS6 GATAD2A GATD3 GBP2 GCA GCC1 GCK GCNT1 GDAP1 GDE1 GDI1 GDI2 GDPD5 GEMIN4 GET1 GFAP GFOD1 GFPT1 GFUS GGCT GGT5 GHR GINS3 GLB1 GLDC GLG1 GLI1 GLI2 GLOD4 GLRX5 GMDS GMPPA GNA15 GNAI1 GNAI2 GNAI3 GNAZ GNB5 GNG13 GNG7 GNL2 GOLGA2 GOLGA3 GOLGA8H GOLGB1 GOLM1 GOLPH3 GON4L GPAA1 GPALPP1 GPATCH2L GPATCH3 GPATCH8 GPBP1L1 GPC1 GPC5 GPHN GPN1 GPNMB GPR135 GPR143 GPR176 GPR3 GPR39 GPR63 GPR65 GPR87 GPRASP1 GPRC5A GPRIN2 GPX2 GRAMD1C GRB14 GRIA4 GRIK1 GRIK4 GRIN2C GRINA GRK4 GRK5 GRM1 GRPEL1 GSTA1 GSTK1 GSTM4 GSTZ1 GTF2B GTF3A GTPBP2 GYG1 GYS1 GZMM H2AC6 H2AZ2 HAAO HACD2 HAGH HAL HAS1 HAX1 HBP1 HBQ1 HCCS HCFC2 HCN2 HDAC1 HDAC6 HDC HEATR3 HEBP1 HECA HECTD3 HELLS HELZ HERC5 HERC6 HERPUD1 HEXA HEY2 HGF HIBCH HIC1 HIC2 HIF3A HINFP HIVEP2 HJURP HLA-A HLA-C HLA-DMA HLA-DMB HLA-DRA HLCS HMG20B HMGB1 HMOX1 HNRNPA1 HNRNPA2B1 HNRNPC HNRNPF HNRNPM HNRNPU HNRNPUL1 HOOK1 HOXA6 HOXA7 HOXB7 HOXC11 HOXC6 HP HPCAL4 HPF1 HPS4 HPSE2 HRAS HS1BP3 HS2ST1 HSD17B6 HSPA9 HSPB3 HSPB6 HSPD1 HSPE1 HTN3 HTR1E HTR2A HTRA1 HYAL4 IARS1 IARS2 IBTK ICAM3 ICE1 ICMT IDH3G IDI1 IER2 IER3 IFI44 IFIT1 IFNGR1 IFRD1 IFT140 IFT22 IFT74 IGHMBP2 IGSF1 IK IKBKB IKBKE IKZF1 IKZF3 IL10RB IL11 IL13RA1 IL1B IL1R1 IL33R IL4R IL6ST IL7 IMP3 IMPA2 IMPACT INA ING4 INKA2 INPP1 INPP5K INSM1 INTS7 INTS8 IP6K2 IPO8 IQSEC2 IQSEC3 IRAG2 IRAK3 IRF2BP1 IRF9 IRS2 ISCU ISG15 ISG20 ISYNA1 ITCH ITGA2 ITGA4 ITGA8 ITGAE ITGB4 ITM2B ITM2C ITPA ITPKC ITPR2 ITPR3 JAK2 JAKMIP2 JMJD4 JMJD6 KALRN KANK2 KAT5 KAT6A KBTBD11 KCNA1 KCNAB2 KCNC1 KCND1 KCND2 KCNG1 KCNH6 KCNJ8 KCNK15 KCNK5 KCNMA1 KCNV1 KCTD5 KCTD7 KDELR1 KDM3A KDM4B KDM5A KDR KDSR KHDRBS1 KHDRBS2 KHK KHNYN KIAA0040 KIAA0319 KIAA0586 KIAA0753 KIAA1549L KIF11 KIF15 KIF23 KIF3C KIF5A KIF5C KIFC1 KIT KLF11 KLF3 KLF6 KLF8 KLHDC2 KLHDC3 KLHDC8A KLHL21 KLHL23 KLHL24 KLHL29 KLK1 KLK6 KLRB1 KLRC3 KMT5A KNL1 KNOP1 KPNA4 KPNA6 KPNB1 KRAS KRT32 KRT37 KRT7 KYAT1 KYNU L1CAM L3MBTL1 LAGE3 LAMB4 LAMC1 LAMTOR2 LAPTM5 LARP1 LATS1 LAX1 LBH LBR LCOR LDB3 LDLR LDLRAD4 LDOC1 LEP LGALS3BP LGI1 LIG1 LILRB2 LILRB5 LIMK2 LIN7B LINS1 LIPA LITAF LMOD1 LONRF3 LOXL1 LPAR3 LPL LRBA LRIF1 LRIG2 LRP10 LRP12 LRPAP1 LRRC1 LRRC32 LRRK1 LRRN2 LRRN3 LSG1 LSM3 LSM4 LSM6 LSM7 LSM8 LSP1 LSR LUC7L2 LUC7L3 LY6G5C LY6G6C LY6H LY96 LZTS1 MACF1 MACO1 MAD2L1 MAD2L1BP MADD MAF MAFB MAFG MAG MAGEL2 MAGI2 MAK MALT1 MAMLD1 MAN1A1 MAN1C1 MAN2C1 MAOA MAP1LC3B MAP2K4 MAP2K5 MAP2K7 MAP3K11 MAP3K3 MAP3K4 MAP3K9 MAPK8IP1 MAPK8IP2 MAPK8IP3 MAPKAP1 MAPKAPK3 MAPRE2 MAPRE3 MARF1 MAU2 MAZ MBNL1 MBNL2 MBTPS1 MCF2 MCF2L MCFD2 MCM7 MCMBP MCOLN1 MCOLN3 MDFIC MDH2 MDK MDM2 MDN1 ME2 MECR MED16 MED17 MED24 MED27 MED6 MEF2C MEGF9 MELK METRN METTL13 METTL18 METTL2B MFAP1 MFGE8 MGAT3 MGAT4C MICA MICAL1 MICALL1 MICB MID2 MIEF1 MIER2 MINDY1 MINDY2 MKI67 MKRN1 MLH1 MLLT11 MLPH MLX MLYCD MMP1 MMP27 MMP28 MMUT MOAP1 MOB3B MOCS1 MOK MORC2 MOSPD1 MOSPD2 MPC1 MPC2 MPI MPP1 MPP2 MPPED1 MPRIP MPZL1 MR1 MRGBP MRM1 MRM2 MRM3 MRNIP MROH7 MRPL11 MRPL16 MRPL19 MRPL2 MRPL20 MRPL23 MRPL33 MRPL35 MRPL46 MRPL58 MRPS11 MRPS16 MRPS18A MRPS28 MRPS33 MRPS35 MS4A2 MSH3 MSL1 MSRB2 MST1R MT3 MTAP MTCH2 MTCL2 MTDH MTF2 MTHFD2 MTIF2 MTMR14 MTMR2 MTNAP1 MTOR MTPAP MTSS2 MUC1 MUC5B MUL1 MX2 MXI1 MYB MYBL1 MYCBP MYH7B MYL6 MYLK3 MYNN MYO16 MYO1F MYO5A MYO9A MYOM1 N4BP3 NAA35 NAA50 NAAA NAB1 NACA NAGA NAGLU NAIP NANS NAP1L1 NAPA NARS1 NBL1 NCAPG2 NCBP1 NDC1 NDEL1 NDN NDUFA3 NDUFA6 NDUFB1 NDUFB11 NDUFB2 NDUFB3 NDUFB4 NDUFB5 NDUFC1 NDUFS2 NDUFS4 NEB NECAB2 NEIL1 NEIL3 NEK1 NELFA NELFB NELFE NEMF NEMP1 NEUROD2 NEUROD6 NFAT5 NFATC3 NFATC4 NFE2 NFE2L2 NFKBIA NFKBIE NFYC NGDN NHERF1 NHLH1 NHLH2 NHP2 NID1 NID2 NIP7 NIPAL2 NIPAL3 NIPBL NIT1 NIT2 NKTR NLGN4Y NMB NME3 NMI NNT NOAZFP NOLC1 NOP14 NOP16 NOTCH1 NOTCH2 NOVA2 NOX4 NPIPA1 NPIPB3 NPLOC4 NPM1 NPR3 NPRL3 NPY NQO2 NR0B2 NR2C1 NR2C2 NR2F6 NR3C1 NR5A2 NR6A1 NRAS NRDC NREP NRIP2 NRL NRXN1 NSD2 NSD3 NSG1 NSMAF NSMCE4A NSUN5 NTRK2 NUBP1 NUCB1 NUCKS1 NUDT6 NUP205 NUP62 NUP93 NXT2 ODC1 OFD1 OGG1 OGT OPA1 OPLAH OPRL1 OPTN OR10H3 OR12D2 OR12D3 ORAI3 ORC1 ORC2 ORC5 OSBP2 OSBPL1A OSGIN1 OSMR OTUD4 OVOL1 OXCT1 OXSM OXSR1 P2RX4 P2RY1 P4HA1 P4HB PA2G4 PACC1 PACS1 PAF1 PAFAH1B1 PALB2 PAPOLG PARP11 PARP8 PCBP1 PCBP4 PCCB PCDHB12 PCDHGC3 PCK2 PCMT1 PCNP PCNX2 PCSK1 PCSK5 PCSK6 PCYT1B PDCD11 PDCD5 PDCD6IP PDE5A PDE6B PDE6D PDGFB PDGFRA PDHA1 PDIA6 PDLIM2 PDLIM3 PDPR PDS5A PDS5B PDXK PDYN PDZD7 PDZD8 PEBP1 PECR PEMT PFDN5 PFKFB1 PFKFB3 PGM1 PGPEP1 PHB1 PHC3 PHF10 PHF20L1 PHF24 PHGDH PHKG2 PHLDA2 PHLDA3 PHLPP2 PIAS4 PIBF1 PICALM PICK1 PID1 PIDD1 PIGB PIGP PIK3C3 PIK3R1 PILRA PILRB PINK1 PIP4K2A PIP4K2B PKMYT1 PKNOX1 PLA2G6 PLA2R1 PLAAT3 PLAGL1 PLCB3 PLCG2 PLCL2 PLD1 PLEK2 PLEKHA4 PLEKHA6 PLEKHJ1 PLK2 PLPPR4 PLS1 PLSCR1 PMAIP1 PMF1 PNKP PNMA1 PNOC PNPLA2 PNPLA3 PNPLA6 PNPO PNRC1 POGLUT1 POLA2 POLD1 POLD2 POLDIP2 POLE2 POLH POLI POLM POLR1E POLR1F POLR2C POLR2D POLR2E POLR2F POLR3D POLR3G POLR3K POMP PON3 POP5 PPA2 PPARA PPBP PPCS PPIA PPIE PPIH PPIL2 PPIP5K1 PPIP5K2 PPM1D PPOX PPP1CA PPP1CB PPP1R12A PPP1R12B PPP1R13B PPP1R15A PPP1R16B PPP1R17 PPP1R1A PPP1R26 PPP1R37 PPP1R8 PPP2CA PPP2R1B PPP2R2A PPP2R3A PPP2R5D PPP4R2 PPP6R2 PRAF2 PRAMEF10 PRC1 PRDM1 PRDX1 PRDX3 PREB PRELID3A PRICKLE3 PRKAA1 PRKAB1 PRKCB PRKCI PRKCQ PRKCZ PRKD3 PRKDC PRKG1 PRKX PRMT1 PRMT2IP PRMT5 PRMT7 PRODH PRPF38B PRPH2 PRPS1 PRPS2 PRR15L PRRC2B PRRG2 PRSS12 PRSS16 PRSS23 PRUNE1 PSD PSG2 PSIP1 PSKH1 PSMA3 PSMB10 PSMB3 PSMB4 PSMB9 PSMC3 PSMC5 PSMD10 PSMD14 PSMD2 PSMD8 PSME3 PSMG1 PTAFR PTBP3 PTCD2 PTDSS1 PTER PTGES PTGES2 PTGES3 PTGFR PTGIR PTGS1 PTP4A2 PTPN1 PTPN14 PTPN21 PTPN3 PTPN6 PTPN9 PTPRG PTPRO PTTG1 PUDP PUM1 PURA PUS7L PXMP2 QDPR QSER1 QTRT1 R3HCC1L R3HDM1 R3HDM2 RAB11B RAB11FIP1 RAB11FIP2 RAB15 RAB22A RAB27A RAB31 RAB5B RAB5IF RAB6A RAB6B RABEP1 RABEP2 RAD1 RAD23A RAD23B RAD52 RAE1 RALGAPB RALGPS1 RAMP2 RAN RANBP2 RAP1GAP RAP1GDS1 RAPSN RARRES2 RARS1 RASAL2 RASL11B RASL12 RASSF7 RASSF8 RB1CC1 RBBP4 RBBP6 RBBP7 RBCK1 RBKS RBM14 RBM22 RBM26 RBM34 RBM38 RBM41 RBM47 RBM5 RBM6 RBP4 RC3H2 RCAN2 RCBTB2 RCC1L RCN1 RCN2 RCOR1 RCOR3 RDH11 RDH5 RDX RELB RELN RER1 REXO2 RFC4 RFK RFX2 RFX3 RGL2 RGP1 RGS16 RGS2 RGS4 RHBDL1 RHEB RHOB RHOBTB3 RIN2 RING1 RIPK2 RIPOR2 RLF RLIG1 RLN2 RMND5A RNASE6 RNASEH2A RNASEL RNF10 RNF103 RNF111 RNF122 RNF125 RNF13 RNF14 RNF146 RNF19B RNF2 RNF25 RNF5 RNFT2 ROBO4 ROGDI RPA1 RPA4 RPAP2 RPE RPF1 RPGRIP1L RPIA RPL12 RPL14 RPL15 RPL18 RPL23A RPL27 RPL27A RPL31 RPL32 RPL34 RPL35 RPL35A RPL36AL RPL37 RPL37A RPL38 RPL39L RPL6 RPL8 RPLP1 RPN1 RPP30 RPS13 RPS2 RPS20 RPS21 RPS23 RPS24 RPS27 RPS27L RPS3A RPS4X RPS6KA1 RPS9 RPSA RRAGB RRM1 RRP15 RSAD1 RSF1 RSPH14 RTN1 RTP4 RTRAF RUBCN RUFY1 RUNDC3A RUNDC3B RUNX1T1 RUVBL2 RWDD2B RXYLT1 S100A2 S100A5 SACM1L SACS SAMD4B SASH3 SBNO1 SCAF11 SCAPER SCCPDH SCGN SCLY SCMH1 SCN1B SCN3B SCN8A SCO2 SCP2 SCYL2 SEC13 SEC14L5 SEC23IP SEC24A SEC31B SEC61A1 SEC61G SEC63 SEH1L SELENBP1 SELENOT SELL SELP SEMA3B SENP3 SERBP1 SERF2 SERINC1 SERPINB13 SERPINB2 SERPINB6 SERPINE2 SERPINH1 SERPINI1 SESN1 SET SETD2 SETD3 SETD4 SETD6 SF3A2 SF3B3 SFXN1 SFXN3 SGCA SGCB SGSM3 SH3BGRL3 SH3BP5 SH3GL2 SH3TC1 SHCBP1 SHLD2 SHOC2 SHQ1 SIAH1 SIAH2 SIDT1 SIDT2 SIGLEC8 SIRT5 SIRT6 SIVA1 SIX2 SKIC2 SKP1 SLA SLAMF7 SLC11A1 SLC14A1 SLC15A1 SLC15A3 SLC16A5 SLC22A5 SLC25A11 SLC25A13 SLC25A15 SLC25A3 SLC25A32 SLC25A37 SLC25A38 SLC25A46 SLC26A4 SLC27A6 SLC28A3 SLC2A11 SLC2A6 SLC2A8 SLC34A2 SLC35B1 SLC37A4 SLC39A14 SLC3A2 SLC44A1 SLC49A3 SLC4A1AP SLC4A4 SLC52A2 SLC67A2 SLC6A11 SLC6A9 SLC7A11 SLC8A2 SLC9A2 SLC9A6 SLC9A8 SLCO1A2 SLCO3A1 SLFN12 SLIRP SLITRK3 SMARCA4 SMARCC1 SMARCE1 SMC1A SMC2 SMC4 SMG5 SMUG1 SMURF2 SNAP25 SNCB SNF8 SNRNP200 SNRPA1 SNRPD1 SNRPD3 SNRPF SNRPG SNRPN SNW1 SNX11 SNX13 SNX17 SNX7 SOAT1 SOCS1 SOCS2 SOCS3 SOD1 SORBS1 SORBS3 SORD SOX12 SOX13 SOX18 SOX21 SOX5 SPAG4 SPARC SPATA7 SPCS1 SPDL1 SPIDR SPINT1 SPOCK3 SPON2 SPOP SPRYD7 SPSB3 SPTBN1 SPTLC1 SQOR SQSTM1 SRM SRPRB SRPX SRRM1 SRRT SRSF7 SS18L2 SSBP1 SSBP2 SSH3 SSR2 SSRP1 ST14 ST18 ST3GAL1 ST3GAL2 ST3GAL4 ST3GAL5 ST7 STAG2 STAMBP STAP2 STAT1 STAT6 STC1 STEAP1 STIM1 STK10 STK24 STK25 STK4 STMN1 STMN2 STN1 STOM STON1 STRADA STRN STX2 STX3 STX4 STX6 STXBP1 STXBP5L STYXL1 SUCLA2 SUGCT SUGP1 SULF1 SULT1A2 SULT4A1 SUPT5H SUPT7L SURF1 SUSD4 SUV39H1 SUZ12 SV2A SYK SYMPK SYN1 SYNCRIP SYNDIG1 SYNGR2 SYNGR3 SYNJ2 SYNPO SYPL1 SYT17 SYT5 TAC3 TACC3 TACO1 TAF13 TAF1C TAF5 TAF5L TAF6 TAOK2 TAP1 TAPBPL TARS2 TBC1D17 TBC1D5 TBP TBPL1 TBX2 TBX5 TBX6 TBXA2R TCEA2 TCEAL2 TCEAL4 TCF15 TCN1 TCTA TCTN1 TCTN3 TDG TDP1 TDRKH TEF TEP1 TERF2IP TERT TES TEX10 TEX264 TF TFDP1 TFDP2 TFEB TGDS TGFB1 TGFB2 TGFB3 TGFBR2 THBS4 THNSL1 TIA1 TIAM1 TIMM17B TIMM22 TIMM44 TIMP4 TJP1 TLL2 TLR1 TLR3 TLR5 TM2D3 TM6SF1 TM9SF2 TMBIM6 TMC5 TMC6 TMCO1 TMED1 TMED10 TMED9 TMEM106C TMEM109 TMEM121 TMEM123 TMEM127 TMEM131 TMEM140 TMEM14B TMEM164 TMEM177 TMEM231 TMEM248 TMEM258 TMEM267 TMEM35A TMEM39B TMEM74B TMEM8B TMEM94 TMPRSS3 TMX1 TMX2 TNFAIP1 TNFAIP2 TNFRSF10B TNFRSF10D TNFRSF11A TNFRSF12A TNFRSF17 TNFRSF1B TNFRSF25 TNFSF8 TNK1 TNN TNNI3K TNS3 TNS4 TOM1L2 TOMM40 TOP2A TOP2B TOP3B TOR1AIP1 TOR3A TP73 TPGS2 TPM1 TPM2 TPMT TPO TPP1 TPX2 TRA2B TRAF1 TRAF4 TRAF5 TRAK1 TRAPPC14 TRAPPC3 TRAPPC6A TREM1 TREM2 TRIAP1 TRIB2 TRIM13 TRIM15 TRIM2 TRIM26 TRIM28 TRIM32 TRIM37 TRIM46 TRIM62 TRIP13 TRIP6 TRMO TRMT11 TRMT13 TRMT61A TRO TROAP TRPC6 TRPV2 TRRAP TSC22D2 TSC22D3 TSEN2 TSG101 TSHZ2 TSKU TSNAX TSPAN7 TSPAN8 TST TTBK2 TTC1 TTC22 TTC27 TTC38 TTI1 TTLL3 TTLL7 TUBA8 TUBB TUBB3 TUBB4B TUBG1 TUFT1 TULP4 TUSC3 TUT7 TXK TXLNA TXNL4A TXNRD3 TYK2 TYMP U2AF1 UBA2 UBA7 UBAP1 UBAP2 UBAP2L UBE2D3 UBE2J1 UBE2L6 UBE2S UBE2W UBE2Z UBE3A UBE4B UBP1 UBR4 UCHL5 UCN UFM1 UGGT2 ULK1 UNC93A UPB1 UPF1 UQCC1 UQCR10 UQCRC2 URB1 URI1 USB1 USF2 USO1 USP1 USP10 USP12 USP33 USP34 USP46 USP47 USP6NL USP7 UTP3 UTRN VAMP1 VAPB VASP VAV3 VDR VGF VNN1 VNN2 VPS11 VPS33A VPS45 VPS53 VPS72 VRK1 VSIG4 WASF2 WBP1L WBP2 WDR1 WDR12 WDR19 WDR41 WDR46 WDR47 WDR73 WDR74 WDTC1 WFS1 WIF1 WIPI1 WIPI2 WLS WNT4 WNT5A WNT5B WWC2 XAF1 XPA XPNPEP3 XPO1 XPO7 XPOT XRCC4 YAP1 YARS1 YIF1A YIPF4 YLPM1 YOD1 YRDC YTHDF1 YTHDF3 YWHAB YY1 ZBP1 ZBTB18 ZBTB3 ZBTB35 ZC2HC1C ZCCHC10 ZCCHC2 ZDHHC18 ZEB1 ZFAND3 ZFAND5 ZFP2 ZFP36 ZFR2 ZFTRAF1 ZFYVE9 ZNF10 ZNF117 ZNF12 ZNF136 ZNF146 ZNF148 ZNF154 ZNF180 ZNF185 ZNF197 ZNF207 ZNF219 ZNF222 ZNF232 ZNF248 ZNF253 ZNF266 ZNF318 ZNF335 ZNF33B ZNF343 ZNF354A ZNF391 ZNF394 ZNF415 ZNF423 ZNF440 ZNF442 ZNF451 ZNF484 ZNF500 ZNF506 ZNF512B ZNF550 ZNF562 ZNF571 ZNF586 ZNF593 ZNF606 ZNF623 ZNF629 ZNF667 ZNF669 ZNF671 ZNF672 ZNF696 ZNF783 ZNF804A ZNF839 ZNF93 ZNHIT3 ZPR1 ZRSR2 ZSCAN32 ZWILCH ZWINT ZXDC
